Gene lists read by software from the paper's tables and supplementary files (Rummagene). Names were converted to human gene symbols, whatever the organism studied; row order is not kept.

Genes (173): ACKR3, ADAM12, AKT3, AOX1, APRT, ARAP3, ARHGDIB, ARRB1, ATG5, AXL, BID, C1R, C3, C5, C5AR1, CA13, CALB1, CAMK1D, CAV1, CBLB, CCL2, CCL26, CCL5, CCN2, CCND1, CCR3, CD14, CD24, CD44, CD47, CD55, CD9, CEBPB, CEBPE, CFH, CLU, CTSL, CXADR, CXCL1, CXCL17, CXCL2, DAB2, DEFB1, EDN1, EDNRB, EGLN3, EIF2AK2, EPHA4, ETS1, F11R, F12, F3, FKBP1A, FOS, FOXF1, FUT4, FYN, GAL, GCNT1, GNAQ, GNAS, GSN, HDAC4, HLA-DMA, HMOX1, HSPD1, IFI44, IFI44L, IFI6, IFIT1, IGF1R, IK, IKBKG, IL11, IL15, IL18R1, IL1R1, IL20, IL27RA, IL33R, IL7R, IRAK3, IRF7, IRF9, ITCH, ITGA6, ITGB2, KCNN4, KLF4, KRT8, LAMP2, LCAT, LEPR, LGALS1, LIAS, MAP3K5, MAVS, MBP, MCAM, MDK, MIB1, MREG, MUC1, MX1, MYLK, NCF2, NFIL3, NMU, NOG, NR4A2, NR4A3, NT5E, NUPR1, OAS1, PAFAH1B1, PAG1, PECAM1, PIK3R1, PLA2G4A, PLAA, PLD1, PLSCR1, POLR3G, PRDM1, PREX1, PROCR, PROK2, PROS1, PSCA, PTGS1, PTK2, PTX3, RAB27A, RAB27B, RHOB, S100A14, SECTM1, SERPINA1, SERPINB9, SERPINE1, SERPINE2, SH2D2A, SOCS2, SOCS3, SPHK1, SRGN, STAT1, STAT3, STEAP2, STXBP1, TFF1, TGFB1, TGM2, TIAM1, TIMP2, TIMP3, TLR3, TLR4, TNFAIP6, TNFRSF11B, TNFRSF21, TNFSF15, TNFSF9, TOP2A, TRAF3, TRIM22, TUB, UACA, VAV3, VDR, VTN, XPR1, ZEB1
Column: 1476-4598-12-158-S4.docx-0-Symbol
Caption: expressed when comparing SiHaCDV and SiHaparental, 86 being upregulated and 87 downregulated (Additional file **4**)  Additional file 4Gene expression changes related to the ‘inflammatory response’ function in SiHaCDV compared to SiHaparental. Genes were considered significantly differentially expressed if the absolute fold-change (FC) was > 2 and the P-value was < 0.05 (LIMMA) after applying the Benjamini-Hochberg correction. Upregulated and downregulated genes are indicated by respectively positive and negative log2 fold changes  Click here for file

Paper: PMC4029382
